Gene lists read by software from the paper's tables and supplementary files (Rummagene). Names were converted to human gene symbols, whatever the organism studied; row order is not kept.

Genes (10): TLR2, TLR4, TLR9, TLR3, TLR8, TLR6, TLR5, TLR10, TLR7, TLR1
Column: v319.xml-Table_1-Human

Paper: PMC10230362
